Paper: PMC11336441
Source: Rummagene, which extracts columns of genes from supplementary tables. Genes are given as human symbols even where the study used another organism, and not in the table's order.

Column: main.nxml-Table_3-Formula; main.nxml-Table_4-Formula; main.nxml-Table_5-Particle_size_surface_area_pH_and_Titratable; main.nxml-Table_6-Formula; main.nxml-Table_7-Formula
Genes (10): F3 F7 F12 F11 F2 F10 F9 F8 ATP5PF F5
